Source: Rummagene, which extracts columns of genes from supplementary tables. Genes are given as human symbols even where the study used another organism, and not in the table's order.

Genes (60): CD27 CD274 CD276 CD28 CD40 CD40LG CD70 CD80 CD86 CTLA4 EDA EDA2R EDAR FAS FASLG HHLA2 ICOS ICOSLG LTA LTB LTBR NGFR PDCD1 PDCD1LG2 RELT TMIGD2 TNF TNFRSF10A TNFRSF10B TNFRSF10C TNFRSF10D TNFRSF11A TNFRSF11B TNFRSF12A TNFRSF13B TNFRSF13C TNFRSF14 TNFRSF17 TNFRSF18 TNFRSF19 TNFRSF1A TNFRSF1B TNFRSF21 TNFRSF25 TNFRSF4 TNFRSF6B TNFRSF8 TNFRSF9 TNFSF10 TNFSF11 TNFSF12 TNFSF13 TNFSF13B TNFSF14 TNFSF15 TNFSF18 TNFSF4 TNFSF8 TNFSF9 VTCN1
Column: fgene-12-666300.nxml--Official_symbol
Caption: (TNFSF10, EDA2R, TNFSF13, and LTBR) were recognized as protective factors with HR < 1 (**Table 1**)  Univariate Cox analysis of costimulatory molecule genes in TCGA datasetRELTTNFRSF25EDA2RTNFSF18TNFRSF18CD80CD276LTATNFRSF6BCD86TNFSF10LTBRCD70TNFSF13LTBTNFRSF4TNFRSF8TNFRSF1BTNFRSF10CEDACTLA4TNFSF13BFASLGTNFSF15TNFRSF10DICOSTNFSF14TNFRSF9TNFRSF10ATNFSF11TNFRSF1ATNFSF9TNFRSF12ATNFRSF13BTNFRSF17CD27NGFRPDCD1FASTNFSF8TNFSF12TNFSF4TNFHHLA2TNFRSF11AICOSLGVTCN1TNFRSF13CTNFRSF11BTNFRSF10BCD274TNFRSF21TNFRSF14TMIGD2EDARPDCD1LG2CD28TNFRSF19CD40CD40LG

Paper: PMC8415313
